Paper: PMC3766266 (part 93 of 105)
Gene lists read by software from the paper's tables and supplementary files (Rummagene). Names were converted to human gene symbols, whatever the organism studied; row order is not kept.

Column: 1476-4598-12-70-S6.xlsx-c2_all_v3_1_symbols_7ARACNE_FAe-Unnamed_529
Genes (125): ABCC9, ACTMAP, ADGRG6, AGPAT5, ALG10B, ANKRD29, ANKRD34C, ANXA2, ARID3C, ARL4A, ASPN, AVPR1A, BIVM, CD164, CDK16, CDX2, CENPL, CFD, CMTM6, CNN2, CSE1L, CXCL5, DCAF7, DEFB103B, DIMT1, DNAJC15, DOCK10, ERBB4, EXO5, EXOSC5, F3, FAM174A, FAM216A, FAS, FBXO32, FBXO5, FOSB, G0S2, GCC2, GIMAP5, GINS1, GLIPR1, GPT2, GSR, GTF3A, GZMM, H4C13, H4C6, HELLS, HERPUD1, HK2, HPS3, INPP5B, KCNA2, KCNJ15, KCNK3, KEAP1, KLHL18, KNDC1, LILRB3, LMNA, MAGED1, MBD4, MCRS1, MCUB, MICU2, MR1, MT1E, MTAP, NCAPG2, NDUFAF7, NHSL3, NMBR, OBP2A, OR2T5, OVOL1, PAX7, PDGFA, PHIP, PITPNC1, PLEKHA4, PLK2, PPA2, PPM1L, PRNP, PRPS1, PRPS2, PTP4A3, PTPN13, PTPN18, RANGRF, ROPN1B, RTN3, SBSPON, SEC61A2, SF3B4, SH3GLB1, SLC12A4, SLC26A8, SMARCC1, SMO, SNRPC, SNX10, SOX9, SPECC1, SRSF5, SUCLG1, SUZ12, TAX1BP3, THBS4, TIMP1, TIPE2, TMED3, TMEM167A, TNFRSF21, TNNI3, TOMM70, TOP1, TPBG, TRAK1, TRIP13, TWIST1, XRN1, ZNF451, ZNF83

Column: 1476-4598-12-70-S6.xlsx-c2_all_v3_1_symbols_7ARACNE_FAe-Unnamed_530
Genes (120): ACAD8, ACADSB, ACADVL, ADAMTS4, ADAMTSL5, ADAR, ADRB1, AHI1, ALG5, AMFR, APEH, APOM, ATP10A, ATP2A2, BATF3, BCAS2, BLTP2, CAPN6, CASP8, CATSPERB, CCDC88A, CCT5, CDC20, CDKN2AIP, CDPF1, CHTOP, CLDN10, CMC2, CNTN2, CREBZF, CRIPT, CROCC, CUL7, CX3CR1, DCAF16, DDX60, DEK, DENND6B, DSP, EHBP1L1, EIF2B5, EIF4EBP1, FAM124B, FBXO36, FLNA, FSCN1, GGCT, GIP, GJA1, GNL2, GPR158, GRHL2, GRK2, H1-0, H2AC13, HDAC3, HLA-DPA1, HSPA5, HTR1E, IL18BP, ISOC1, KIF18A, KLHDC2, LAYN, LRP8, MCM3, MLPH, MRPL12, MRPS18C, MXRA7, N4BP2L1, NCMAP, NDUFS6, NFX1, NGF, NPY, NR2F2, NSUN3, OAF, OR5K2, P2RX5, PDE12, PECAM1, PLSCR3, POU2F1, PPP1R14A, PRKG1, PRPS2, PSG1, PSMG2, RAD17, RAP2A, RBM15B, RCBTB2, REEP6, SAMD1, SCAND3, SLBP, SLC18A1, SLC39A8, SORBS1, SOWAHA, STX3, TAGLN3, TCEAL8, TGFB2, TGIF2, THADA, TMT1A, TTC16, TTF2, UBR7, UBXN4, USP1, WDR75, YY1, ZBTB5, ZC3H11A, ZC3H4, ZNF808

Column: 1476-4598-12-70-S6.xlsx-c2_all_v3_1_symbols_7ARACNE_FAe-Unnamed_531
Genes (124): ACAN, ACOT9, ACTG1, ADD3, AFAP1, ASTN1, BAALC, BCL6, BKGD, BLVRA, CCDC125, CCM2, CCNB1IP1, CCNE1, CDC42BPA, CDK20, CDK7, CENATAC, CEP19, CFAP20, CHCHD3, CLCA1, CLOCK, COL8A2, COX6B1, COX8C, CTCF, CYP20A1, CYP39A1, DNAL1, DOT1L, EIF4E, EIF4EBP1, EPN2, FABP4, FCHSD2, FDPS, FETUB, FPGT, FRMD5, GK, GLIPR2, GOT1, GPD1, GPR37, GPS2, GTF2H4, H2BC12L, H2BC14, H4C9, HLA-B, HMGCR, IDH3G, IFI16, IFITM2, IGFBP6, ING2, IPO8, KIT, LDLRAP1, LHX6, LSG1, LYAR, LYSMD2, MAD2L1, MAPK1, MKNK1, MMRN2, MPDZ, NAXD, NCOR1, NDC1, NDRG1, NEU1, NPAS4, NPY1R, NTAN1, NUDT4, OR2A42, PAX9, PCLO, PDGFD, PKIG, POU2F3, PPFIBP1, PPP1R7, PRMT1, PSMD6, PUS7, RBM18, RDH12, RGPD8, RNF19B, RUNX1, S100A11, SAT1, SFPQ, SLCO2A1, SMC4, SNAPC3, SRXN1, STYXL1, SUSD4, TAF5, TCF20, TINAGL1, TLNRD1, TMEM171, TNFRSF10B, TNNI3K, TNPO1, TNRC18, TRIAP1, TRIQK, TRPM2, TTLL1, UAP1, USF2, USP33, UTP15, WASF1, WFIKKN1, YLPM1, ZC3H12C

Column: 1476-4598-12-70-S6.xlsx-c2_all_v3_1_symbols_7ARACNE_FAe-Unnamed_532
Genes (120): ACVR2B, AGPS, ALG14, ANKRD46, APLP2, ATP5F1B, AURKC, BBOF1, BET1, BHMT, BRD4, BRIP1, CCNA2, CCNB1, CCND2, CENPE, CERK, CERS6, CETN2, CHML, CHST5, CIAPIN1, CNN2, CPEB1, CPSF1, CPXM1, CXCL10, CYSRT1, DRC4, DVL2, DZIP3, EIF4E2, ELL2, EXTL2, EZH2, FAM180B, FOXD4L4, GPR107, HHEX, HPN, HS3ST3B1, HSPA12A, IFT27, KCNK1, KDR, KLHL42, KPNA2, KRT18, KRT37, LAMTOR5, LHFPL5, LSM10, LZIC, MACROH2A1, MAFF, MAPK3, MED13, MSLN, MSX2, NDUFA6, NDUFV2, NFAT5, NMT1, NOP16, NPY1R, NPY2R, NTM, NUCKS1, NUSAP1, OR2T27, OXA1L, PCDH10, PCTP, PHB1, PIAS1, PIP4P2, PIP5K1C, PJA2, POLR3G, POMP, PRDM10, PYCR1, RAB11FIP4, RAD54L, RIOK3, RNPEP, RYK, SEC16B, SESN3, SLC10A6, SLC20A1, SLC39A8, SLC43A1, SLC4A10, SOSTDC1, SST, STEAP1, STK4, SV2A, TAC1, TCEA1, TCF7, TGFB1I1, TKFC, TM6SF1, TRAPPC1, TRIM16, TSPAN8, TTC13, UBA6, UBE2E3, USB1, USF1, VDR, YKT6, ZNF16, ZNF268, ZNF708, ZNF777, ZSCAN29

Column: 1476-4598-12-70-S6.xlsx-c2_all_v3_1_symbols_7ARACNE_FAe-Unnamed_533
Genes (122): AARD, ABCC11, ABHD12, AGMAT, ALOX5AP, ARF3, ARFIP2, ASPM, BACE1, BARD1, BTF3, C1orf198, CA1, CANT1, CAPG, CCP110, CD80, CD99L2, CDT1, CEP85L, CLEC4E, DCAF17, DCTPP1, DDT, DENND4A, DGCR2, DHRS1, DNAJA4, DNAJC2, EGFLAM, EHF, EIF3D, EIF4B, FAM174B, FBXO41, FLCN, GADD45B, GADD45G, GDE1, GLRX, H2AC15, HAL, HMMR, HOXB8, IFRD1, IL11, IL18, IRF2, ITPKA, ITSN1, JUN, KDM3B, KDM8, KLHL9, LAMA4, LARP4, LIN52, LPP, LYRM9, M6PR, MATCAP2, MCCC1, MED18, MESP2, MICAL1, MKKS, MLLT10, MTBP, MYG1, NDC1, NDUFA5, NPR3, NPY5R, NRXN1, OR2T35, PABPN1, PDZD2, PLA2G7, POC1B, PODXL, POLG2, POLR3D, POU2AF1, PPP2R3C, PSG7, PTPRR, RAB27A, RAPGEF4, RET, RMDN1, RNASE13, RNF144B, RPS7, RRAS2, SEC24D, SERPINA1, SF3B2, SGMS2, SGO2, SLC24A3, SLC39A3, SLC6A3, SMAP2, SNX7, SNX8, SRSF11, STAM, STX8, SVOP, TFCP2L1, TIRAP, TMEM131L, TRO, TTC39C, UBE2G1, UBQLN1, UNC119, UPF3A, VANGL1, VAX1, YAF2, ZBTB8A

Column: 1476-4598-12-70-S6.xlsx-c2_all_v3_1_symbols_7ARACNE_FAe-Unnamed_534
Genes (122): ACTG1, ADAM22, ADAM8, ANKRD24, AP2S1, ARHGEF15, ATP2B1, BDP1, BUB1B, CACNA1B, CBX2, CD33, CDKN1C, CENPI, CIPC, CKS1B, CMTM6, COL16A1, CRLF1, CTTN, DCLK1, DDX49, DLG4, DPF2, DSCC1, DUOXA2, EIF4EBP1, EIF5, ELL, EPHA5, EPS8L3, F5, FAHD2B, FARSA, FCAR, GNAS, GPCPD1, GPR88, HMOX2, HSF4, IRF2BP1, JCAD, KDELR2, KIAA0319L, LGR5, LOXL1, MAL2, MAPK7, MLPH, MMP11, MMP24, MPHOSPH6, MRC2, MREG, MRPS35, MRTO4, MYH9, MYO1B, NCOR2, NEDD9, NEFH, NEK2, NOS1, NPR3, NTRK2, NTS, NUP93, OR4A47, ORMDL2, PADI1, PANK1, PEG10, PGRMC1, PHACTR1, PHLDA3, PLCXD1, PLOD3, PMEL, POC5, POLR2H, PPIH, PSMC6, PSRC1, RAB13, RAB40C, RAE1, RGCC, RGL1, RNF125, RPL10, SACK1F, SAT1, SEMA4B, SEPHS2, SERPINH1, SET, SF3B3, SGK1, SLC49A4, SLCO3A1, SNAP25, SNAPC3, SNX12, SPAG5, SPCS3, SPEN, SRP54, STAMBP, STAT1, SULT1A1, TACC1, TIPE2, TMC8, TMEM140, TNPO1, TREX2, TRIM22, UBFD1, UPP1, UROS, ZER1, ZMYM6

Column: 1476-4598-12-70-S6.xlsx-c2_all_v3_1_symbols_7ARACNE_FAe-Unnamed_535
Genes (120): ABCC2, ACP3, ACTR1A, ADRA2A, AGPAT1, AHR, AKR1C3, ATG9B, ATXN7L1, BCKDHB, BCL9, C1orf198, CALM2, CAPZB, CASP9, CCDC117, CCL3L3, CD164L2, CDC20, CDC25C, CDK5RAP1, CDKN1A, CENPI, CEP55, CHAT, CIRBP, CMPK1, COMMD9, COX7B, CRADD, CYP26B1, DAB2, DDB2, DHFR, DOCK1, EMC3, EML6, EPS8, FAM50A, FBXW11, FOXC1, FSCN1, GALC, GCNT2, GLUD1, GOLGA6L2, GOLGA8A, GRAMD2B, GRN, GUCD1, HDAC6, HDC, HERPUD2, HJURP, HNRNPAB, HNRNPK, IDS, IFIT3, IKZF4, IRAK1, ISL1, ITGB8, KCNH3, KLRK1, LGALS12, LIFR, LRRFIP2, MAP4K3, MAPK8, MGST1, MPHOSPH10, MYO1G, NDUFA10, NOP10, NOP14, NREP, NTSR1, NUP54, NUTF2, OR9G1, PCDH8, PEX19, PHLPP2, PILRA, PLEKHA8, PNN, POLA1, PRKCB, PRKCH, PSMA5, PYGL, RAI2, RCN2, RGS16, RNASEL, RPS4X, SAA1, SAR1B, SCD, SLC29A1, SLC46A3, SMG7, SNRPD1, SOS2, STRN3, STT3A, STXBP6, SVEP1, SYNE2, TFDP1, THBD, THOC6, THY1, TMTC2, TNFAIP6, TPP2, UGGT1, WDR33, XK, ZNF2

Column: 1476-4598-12-70-S6.xlsx-c2_all_v3_1_symbols_7ARACNE_FAe-Unnamed_536
Genes (122): ABHD14A, ACO2, AFDN, AIRE, ARHGAP35, BAG5, BLCAP, BLTP3B, C6orf120, CASP8AP2, CBR3, CCN2, CCNA2, CCT6A, CDC27, CEBPZ, CELF2, CENPA, CHAF1A, CIAO1, CKMT2, CMTM6, COL21A1, CPT2, CYBA, CYTL1, DNAH1, DNAJB4, DPYSL3, EHMT2, EIF3K, EIF4A2, EOGT, EPHA4, ERI2, ERO1A, EXOSC2, FANCM, FGGY, FIGLA, FLRT2, FLT3, FSTL1, FTH1, FXYD4, GABRB3, GADD45G, GCC1, GGCX, GRWD1, GSTT2, HACD4, HAL, HELLS, HLA-DPA1, HOXC4, HSPD1, IGDCC4, IL10RA, IL18RAP, ILF3, INCENP, KIAA1143, KIF5B, KLF11, KLHL14, LONP2, LYSMD2, MAMDC4, MAPK11, MC1R, MOK, MOSPD1, MRPL2, NABP2, NOXO1, NPTXR, OCA2, OGDH, OPRD1, P4HA2, PAQR7, PCLAF, PLA2G2C, PLEKHA4, POP5, PPIF, PRDX3, PROK2, PSMD14, PTGER4, REM1, RIPPLY3, RPS7, SERPINB12, SH3PXD2A, SNX33, SP1, SPON2, STEAP1, STK4, TBX3, TCF19, TIMMDC1, TM9SF4, TMEM53, TNK1, TNPO1, TPGS2, TRAF4, TSPAN8, TWF2, UBE2Z, UBXN6, UCP1, UIMC1, USP8, VPS4B, XPNPEP1, ZMIZ1, ZSCAN29, ZSCAN31

Column: 1476-4598-12-70-S6.xlsx-c2_all_v3_1_symbols_7ARACNE_FAe-Unnamed_537
Genes (120): ABCC8, ACTR3B, AHNAK2, AKIRIN1, ANKRD27, ANXA2, AQP1, ARIH2, ASF1B, ATG4A, BIN3, BPNT1, BRCA1, BRD8, C11orf52, C9, CALR, CAT, CCDC88A, CDC34, CLINT1, CMBL, CNIH4, COA5, CTSB, CYSTM1, DAB2IP, DGLUCY, EFCAB14, ENOSF1, FXYD4, GABRP, GATA2, GDNF, GINS2, GNA13, H3C8, HACD2, HJURP, HLA-DMB, HOXA5, HOXB1, IDE, IGSF8, IL15, IQCC, IRF2, JAK2, JUN, KCNH8, KDM4A, KIF15, LARP7, LITAF, LRP2, LSM2, LTK, MALSU1, MAPK9, MAPRE1, MC2R, MED13L, MIS18A, MLST8, MMD, MOB1A, MVD, NANOS1, NDST2, NFE2L2, NPIPB15, NPL, NREP, NSDHL, NUDT12, NUP58, NUP62CL, OPRK1, OPTC, PKIG, PLA2G15, POLE2, PPARG, PSMB1, PSMD10, RAN, RFWD3, RHOBTB3, RPAP1, RPS27, RRP12, SELENBP1, SEMA4F, SOX8, SPAG4, SPATA3, SPEG, SPIB, SSTR2, STT3B, TAGLN2, TEAD4, TGFBR2, THSD4, THYN1, TMC6, TMEM25, TNFRSF10B, TRA2A, TRPM1, TSHZ1, TUBA1A, TUBA3D, TXNIP, UBIAD1, ZFP36, ZNF286A, ZNF486, ZNF70, ZSCAN18

Column: 1476-4598-12-70-S6.xlsx-c2_all_v3_1_symbols_7ARACNE_FAe-Unnamed_538
Genes (117): ADAR, AHCYL2, AKIRIN1, AP1S2, ASXL1, BACE2, BEX4, C1QL1, C6orf62, CACNB2, CADPS2, CAP1, CAPSL, CEBPZ, CNOT4, CSNK1E, CSPG4, DDR1, DNAJA1, DSP, DTNA, ECM1, EGFL6, ENOX2, EP300, FAM8A1, FBXO5, FOLR1, FOXN2, GASK1B, GCNT1, GLRX, GOSR1, GPN1, H2BC12L, HEBP2, HSPA9, INPP4A, ITFG1, ITIH3, KDM1B, KRT4, KRT7, LDHB, LPP, MAPK10, MARCKS, MC3R, METAP1D, MFGE8, MPZL2, MRPL27, MSH3, MYG1, NDUFAF7, NDUFB3, NEUROD2, NMRK1, NRAS, OLFM4, OPHN1, OPRL1, OR10S1, OTUD7A, PACC1, PDCD10, PIH1D1, PIP4P2, PLEK2, PPP4R4, PRMT9, PSMD10, PSMD13, QRSL1, RABGAP1, RAMP1, RASL10A, RBBP4, RBBP7, RBX1, RGS18, RNGTT, S100A1, SCAMP2, SEC11A, SEPTIN9, SERPINB11, SERPINB8, SLC7A2, SNAPC1, SOCS2, SOCS7, SREBF1, ST3GAL1, SV2A, SYK, SYNGR1, SYT12, TAF1D, TBC1D17, TGFB3, TOGARAM1, TRIM11, TSC22D1, TSPAN3, UNC5B, USP15, WDR48, WDR6, WLS, WTAP, ZBED8L, ZC3H6, ZEB2, ZNF296, ZNF574, ZSCAN16

Column: 1476-4598-12-70-S6.xlsx-c2_all_v3_1_symbols_7ARACNE_FAe-Unnamed_539
Genes (117): ADI1, ADK, AHCY, AP1G2, ARL5A, ARL6, ARPP19, ASTN2, BARHL1, BCL2L13, BDKRB1, BRD8, BROX, CADM1, CAPZA2, CBX3, CCDC88C, CD59, CDC42, CDC5L, CDS1, CLIP4, CNTNAP2, COL16A1, CRISP3, CSDE1, DALRD3, DDX18, DGCR2, DMRT1, DPPA3, DPYSL2, EVI2B, EYA3, FANCM, FBLN5, FGFBP3, FRMD8, FZD1, FZD5, GBP4, GMFB, GOLIM4, GPR39, H2BC11, HCLS1, HEPACAM2, HOXB3, HSPB2, INMT, IRGM, KAZALD1, KIF2C, KRTAP3-1, LAMB3, LPCAT4, LY6G6D, MAPK13, MC4R, MDC1, MPHOSPH9, MRPL14, MRPL27, MSH2, NDEL1, NHP2, OPRM1, PAIP2, PAK1, PBK, PIGC, PLEKHB1, PLEKHO1, POLR2B, PRKCE, PTHLH, PTPRA, RAD51B, RAPGEF2, RASSF1, RBMX, RBP4, RETREG3, RPS3A, SC5D, SF3A1, SH3GLB1, SLC25A4, SLC30A9, SLC39A3, SLC4A4, SNCG, SOX9, SPARC, SSR1, STAG1, STK17B, SYT17, SYTL4, TAF9B, TET1, TGFB2, TGIF2, TINF2, TMPO, TNFRSF11B, TRIM25, TUBB6, UBE2A, UBTF, UQCC2, VMA21, WDR45B, WDR97, WWC2, XPO6, ZBTB16

Column: 1476-4598-12-70-S6.xlsx-c2_all_v3_1_symbols_7ARACNE_FAe-Unnamed_540
Genes (118): ABCA7, ABHD15, ACSM3, AEN, AIPL1, ALDH4A1, ALPK2, ANKFY1, APOBEC1, ARID3A, ARPC2, ATIC, C12orf76, C5orf47, CACNA1A, CAPZA2, CCDC33, CDC34, CDH1, CDK6, CDS2, CENPM, COL9A2, CP, CRHBP, CRYBG3, CRYL1, CSGALNACT2, CSNK2B, CSRNP2, DHFR, DHX36, DNAJA3, DNAJC18, EIF2AK3, EIF2S1, EIF5A, ELF3, EPAS1, EPM2A, EPS15, EPS8, FAF2, FBN1, FGF12, FGFR2, FGFR4, FUCA1, FZD7, GSKIP, GTF2E2, GTF2H2, HMGB1, HMGN4, HSPB6, HTATSF1, ICAM1, LTK, LYSMD3, MAN2B2, MAP2K1, MC5R, MCM3, MIA3, MICALL1, MMD2, MMP20, MST1R, MTFP1, MYO5C, NAP1L4, NCOA7, NOP56, NUFIP2, OR1D2, OS9, PAX7, PCK1, PCSK1N, PECAM1, PHAX, PKP2, PLAG1, PNLIP, PNPLA2, PPP2R2A, PTPN23, PYCR1, RAB1A, RER1, RNF217, RRN3, RUFY2, SHCBP1, SHISA5, SLC17A5, SLC20A1, SMAD6, SPIN4, SRFBP1, SRP9, STUB1, SYNE1, SYT1, THG1L, TMED10, TMEM130, TRPS1, TUBA4A, UBB, UNG, WDR12, ZCCHC7, ZNF22, ZNF346, ZNF385A, ZSCAN12, ZWINT

Column: 1476-4598-12-70-S6.xlsx-c2_all_v3_1_symbols_7ARACNE_FAe-Unnamed_541
Genes (111): ABCA1, ACAN, AK4, ANKMY2, ARHGAP19, ARHGAP30, ARHGEF2, ASB2, BCAS1, BLCAP, BLNK, CD38, CDAN1, CDC123, CDC5L, CFAP298, CHPF, CIDEB, CNMD, CNP, CRYBA4, DCTPP1, DHRS2, DNAJC12, ENOPH1, EPAS1, ESRP1, FOXD4L4, GBF1, GEN1, GOLGA5, GOLT1B, GPC1, HNF4A, HRAS, IDH3A, IFI35, IGF1R, IMMP1L, ITM2A, KCTD11, KCTD5, KIAA1549, KPNB1, KRT81, LENG1, LNX1, LPCAT1, LRP12, LSS, LTC4S, LURAP1L, MAGEA3, MAP2K2, MCF2, MTSS1, MYB, MYL3, MYSM1, NBEAL2, NCAM1, NEUROG1, OAT, OR1F1, OSR2, OXTR, PAFAH1B1, PAK6, PDE12, PDLIM1, PEX13, PHF23, PPIAL4A, PRELP, PRMT5, PSG6, PSME3, PTER, PTPRF, RABGEF1, RCAN3, RECQL, RNF10, RPL23A, SHOC2, SIVA1, SLC17A6, SLC25A32, SLC35A3, SLC38A5, SNTG1, SNX7, SSR2, STIL, SYTL1, TBC1D9, TBXAS1, TEDC2, TIMM8A, TMEM178A, TMEM9, TOPBP1, TP53BP2, TRIB2, TTYH3, UBE2F, UQCRQ, VCPKMT, VRK1, WDR43, WNT11

Column: 1476-4598-12-70-S6.xlsx-c2_all_v3_1_symbols_7ARACNE_FAe-Unnamed_542
Genes (110): ABHD6, AMZ2, ATP5MG, ATP6V0E1, BCLAF1, BEAN1, BMPR1B, BSDC1, C1QL1, CASP1, CCDC127, CCN2, CCT3, CD44, CDH1, CER1, CFAP97, CHI3L1, CLCNKB, CLDN7, COL7A1, COX7C, CSRP2, CTDSPL2, CXCL9, CYSRT1, DYRK3, ECE1, ENO1, ENTREP1, FADS3, FGL2, FRMD5, FZD7, GALNT12, GNL3, HAGH, HMOX1, IGFBP4, INF2, ITGA7, ITSN1, KBTBD6, KDM5B, KIF5B, LAP3, LARP4, LAT, LRG1, MAP2K3, MAST1, MAX, MCL1, MED6, MFAP4, MGP, MID2, MORN4, MRGPRE, MYB, NCAPD2, NKX3-2, OGFOD1, OR2C1, ORC3, PA2G4, PDK1, PHF3, PLA2G7, PLN, POLR2A, PRRG4, PTGER2, PTGES, PTX3, R3HDM1, RAB4A, RASGRP1, RCN3, RHOH, RIPOR3, RNF24, RPL15, RPL21, RPS24, RUVBL1, RYBP, S100A3, SERF1A, SHMT1, SKIC2, SLC16A7, SLC6A14, SLX1B, STK3, STX4, SUDS3, TIMM23B, TM2D1, TM9SF2, TMEM107, TTPA, UBE2S, UQCRFS1, UTP18, VEGFA, VEGFB, ZBTB14, ZCCHC2, ZNF618

Column: 1476-4598-12-70-S6.xlsx-c2_all_v3_1_symbols_7ARACNE_FAe-Unnamed_543
Genes (114): ACAT1, ACOT8, ACYP1, ADAM12, ADRA2A, AIM2, ANKRD30B, AQP8, ARHGEF37, ARPC5, BCL9, CADM3, CANX, CASP9, CCDC61, CCNA1, CD81, CDC26, CDKN2B, CEBPB, CLCF1, CMTR1, COPS5, CREB1, CTSV, CYB5R2, DCAF12, DERL2, DIRAS2, DMAC2L, DNAJA2, DOK2, DUOXA1, EPHA5, ERAP2, ERO1A, ESS2, FABP4, FGFRL1, GABRA4, GNB1, GTF2B, H1-2, H4C11, HEXD, HHIP, HNRNPR, HSD3B7, INSRR, KBTBD11, KCNQ3, KIF23, KPNA2, LAMP1, LEP, LIPA, MAP2K6, MAP7, MBD4, MCL1, MCM6, METTL17, MLN, MSI2, MYCN, N4BP1, NASP, NBN, NLN, NLRX1, NME1, NR2F1, NREP, NRG4, NUBPL, NUP50, NUP58, OR3A1, OR4B1, PAICS, PCNT, PDGFRL, PDHA1, PIK3R2, PLEKHA4, POLR1G, PPP6R2, PSPH, RABIF, RAD18, RBL2, RPL17, SCG5, SCUBE1, SGMS1, SIRPA, SLC16A10, SLC9A1, SMARCC1, SNTN, SSX2IP, STAM, SUPT7L, SYT9, TBL1XR1, TCFL5, TGIF1, THSD4, TMEM192, TMSB4X, TNFAIP2, TOR2A, WNT4, ZNF492

Column: 1476-4598-12-70-S6.xlsx-c2_all_v3_1_symbols_7ARACNE_FAe-Unnamed_544
Genes (112): ACTA2, ADIPOQ, AK2, ANKHD1, ANO1, ANXA6, ARHGAP19, ATF1, BEND5, BLOC1S5, CCDC166, CCT2, CD1C, CD1D, CD46, CENPI, CENPU, CFAP69, CIB2, CSMD1, CYB5R2, CYP2A6, DCC, DDOST, DHRS11, DNAJB11, EFEMP1, ENY2, EPB41L2, EPHX1, FBRS, FERMT1, FNBP1L, FZR1, GCNT1, GHR, GLUD1, GOLGA8H, GPR143, H3C14, HNRNPA1, HNRNPA2B1, HNRNPC, INTS7, ISOC1, KRT12, LMBR1, MAP2K7, MDFI, MFNG, MIGA1, MMP3, MREG, MTHFD1L, NARF, NCLN, NKD1, OBP2B, OPLAH, OR3A2, ORMDL2, OVOL1, PACRGL, PARM1, PFKFB4, PHF21B, PITPNA, PLD1, PMP22, PNRC1, PRDX1, PSMA1, PTPRT, RAB30, RARRES2, RBMXL2, RGS5, RNASE3, RNASEL, RRAS2, RSRC2, SDHA, SEC24D, SELENOT, SHF, SLC12A2, SLC19A1, SLC5A8, SLCO1B3, SNAPC1, SND1, SPAG5, SPDL1, SPTBN1, SST, STARD3NL, STX7, SUFU, SYNPO, TLL1, TMEM107, TMEM175, TNFAIP6, UBE2H, UGP2, UIMC1, USP39, VCP, VSIR, WIPF1, YJU2, ZBTB35

Column: 1476-4598-12-70-S6.xlsx-c2_all_v3_1_symbols_7ARACNE_FAe-Unnamed_545
Genes (112): ACKR1, ADCY1, ADCYAP1R1, ADSS1, AK3, AQP3, ARID1A, ASCL2, ATXN1, BIRC5, BRIX1, C11orf96, CD274, CDC5L, CDCA7, CDH3, CELF4, CENPU, COTL1, COX6A1, CSF2RB, CTCF, DAGLA, DKK3, DZIP1, EDNRA, EIF2AK2, EIF2S1, EIF4EBP3, EMG1, ENTPD2, ESPL1, FAM171A1, FAM209A, FANCD2, FASTKD3, FGD5, FKBP11, FLRT3, FOCAD, FSD1, GMPR, IL33R, ITPRIP, KIAA0232, KY, LRBA, LSM6, MAP1A, MCCC2, MKI67, MYO5A, MYO5C, NDUFAF1, NDUFS4, NKAPD1, NKTR, NUP35, OXT, PBK, PDS5A, PHACTR2, PITX2, PKDCC, PPP1CC, PRSS23, PSENEN, PTBP2, PTDSS2, PTGER2, PTGFR, PTP4A1, PTPRE, PTPRN2, RAB3GAP1, RANBP9, RASA1, RGCC, RGS21, RPS6KA3, SAMD9, SERPINB1, SGSM2, SH2B1, SHC4, SNX2, STING1, TBX5, TCF20, TEC, TGFB3, THAP5, THBS4, THEMIS2, TIA1, TMEM60, TP53INP1, TRAPPC11, TUBA1A, TUBGCP4, UBE2E3, UBE2S, UCHL1, USP37, VDR, WDR4, WDR45, ZNF143, ZNF467, ZNF503, ZRANB3, ZW10

Column: 1476-4598-12-70-S6.xlsx-c2_all_v3_1_symbols_7ARACNE_FAe-Unnamed_546
Genes (112): ADGRL2, AKTIP, ALDH3B2, ATF3, ATXN10, CBR3, CCNT2, CD24, CDCA7, CDKAL1, CETN2, CHODL, CREBRF, CSNK1A1, CSTF2, CTCF, CTTN, CX3CR1, CYP51A1, DARS1, DCTN4, DHRS7B, DLC1, DMRT1, DONSON, DPH7, DZIP3, ELP4, EPPK1, ETF1, EXOSC6, FAM120AOS, FBXL13, FECH, FOSL1, GATB, GBP7, GCAT, GEMIN4, GLIPR2, GTF2B, HAUS6, HCFC1R1, HERC6, HLA-G, HNRNPH1, HOGA1, HYOU1, IPO7, IRX4, ISG20, L3MBTL1, LMBRD1, LSM14B, LUM, MACROH2A1, MAD1L1, MAFF, MAPK10, MED14, MIPOL1, MRPL3, MSMO1, MYBBP1A, MYCN, NDST1, NDUFB3, NDUFV3, NOP2, NUP54, OR4K13, OR5B3, OXTR, PCBP3, PCSK6, PCYT2, PHB2, PI4K2B, PLIN3, PPP1CB, PRL, PTPRM, RNF7, ROCK1, RPS21, RRAGA, SELENOP, SLC27A1, SLC7A7, SNRNP25, SPP1, SRA1, SRD5A3, SSTR1, ST3GAL3, TIAM1, TIPE3, TMOD2, TRAF3IP3, TRMT6, TSPAN3, TUBB3, UBE2D3, UNK, UTP3, VPS26C, WDR37, WDR4, WDR76, XPNPEP1, YARS1, ZNF365

Column: 1476-4598-12-70-S6.xlsx-c2_all_v3_1_symbols_7ARACNE_FAe-Unnamed_547
Genes (109): AKAP17A, AKIRIN2, ANKRD18A, AQP7, ARFGEF1, ARHGAP18, ARHGAP23, ARHGAP27, ARHGEF12, ASH2L, ATP9B, BEX1, CANT1, CCDC32, CCDC59, CCNA2, CCNB1IP1, CDK5, CDT1, CHMP5, CLDN1, CLIC4, CLU, COTL1, CRLF2, CUX1, DCAF15, DHDDS, DIP2A, DNM1L, ECHDC2, ERO1B, EXD3, FAM149A, FEN1, GCDH, GMPS, GNAI2, GNE, GSDMD, GSS, HAUS4, HSPA1B, HTATIP2, ICAM1, ICAM2, ICAM5, IFT46, KDM3B, KIN, KRT25, LENEP, LOX, LRRC9, LYST, MRPL57, MSC, MSX1, MTHFD1, MYOT, NAP1L1, NAV2, NEBL, NF1, NOP56, NSD3, NUF2, ONECUT1, OR9K2, P2RY1, PDXP, PIGK, PIGW, PLA2G2A, PODNL1, POLRMT, PPP6C, PRLR, PRPSAP1, PSD3, RAB1A, RAB3B, RABL3, RAD51C, RHOG, ROMO1, RPLP1, RXRA, SCMH1, SESN3, SGTA, SH3PXD2B, SIAH1, SIRT3, SKAP2, SLC1A3, SLC27A1, SLC6A18, SLF2, SPIN4, SYNCRIP, TMEM135, TOPBP1, TUBGCP3, UTP6, VMA21, ZNF30, ZNF516, ZNF827

Column: 1476-4598-12-70-S6.xlsx-c2_all_v3_1_symbols_7ARACNE_FAe-Unnamed_548
Genes (108): ACOX1, ADO, ADPRHL1, AFF3, AK5, ALDH1A2, ALG8, ANKRD10, ANKRD33B, APMAP, ASAP2, ASCL1, ASPH, ATP5PO, B3GNT7, BACH2, BCL2A1, BRI3BP, C19orf44, CARS2, CASZ1, CDCA8, CELF1, CHST15, CNTFR, CREB3L2, CRTAM, CSTB, CTSC, CXCL17, DAG1, DCAF16, DCTN4, DHX15, DNAJC18, DUSP26, DUSP6, EIF2B5, EIF3D, ENPP5, ERLIN1, EXO1, FABP6, FAM20C, FERRY3, FUT4, GATA6, GFM1, GPKOW, GRM7, GUCD1, IDS, IFT22, IL1RN, INTS10, ITGAL, KANK1, KCTD17, LAMA5, LDB2, LRG1, LRRC37A2, LY6H, MAX, MBNL2, MMP3, NARS1, NDUFS4, NDUFV2, NFE2L1, NIP7, NUDT5, OR4Q3, P2RY2, PAM, PFDN5, PHB2, PIP4P2, PTPRC, PTPRCAP, PWP1, RAB29, RAD23B, RASGEF1C, RFC2, RGS5, RNASE12, RNF208, RPA1, RRP15, RTCA, S100A8, SLC24A1, SLC25A30, SLC25A32, SLC25A39, SLC2A4RG, SNX1, SRI, STS, TGM2, TIGAR, TMEM39A, UBE2K, WDR35, YLPM1, ZBTB2, ZCCHC14

Column: 1476-4598-12-70-S6.xlsx-c2_all_v3_1_symbols_7ARACNE_FAe-Unnamed_549
Genes (109): ABHD16A, ACOT13, ACTL8, ADIPOR2, ALDH18A1, ARRB1, ASAP3, BTBD1, C5orf15, CALM3, CBLL1, CCT4, CDKN2C, DDX50, E2F5, EGLN3, EIF2S1, ERO1A, FAS, GINS2, GLUL, GOLM1, GPR101, GPR12, HBS1L, HSD11B1, IGFBP6, IRAK3, IRS1, ISL1, KAZALD1, KCNMA1, KDM4A, KDM7A, KNL1, KPNA5, KRT27, KRT81, LPL, LRRC27, LRRCC1, LSP1, MCCC2, MED18, MKNK2, MMP7, MN1, MTMR2, MYBBP1A, MYBL2, NEK9, NFKBIE, NIBAN2, NINJ2, NOP53, NR2F1, OLA1, OR4M1, OSR2, P2RY4, P4HB, PAX3, PDGFRL, PLA2G12A, PLA2G6, PLCG2, PLIN4, PPP4R3A, PRDX4, PROS1, RAB44, RAB4A, RBPMS2, RGS2, RIC1, RPL8, RRBP1, SERPINB2, SERPINE2, SGPP2, SIGIRR, SLC25A4, SLC9A2, SMCO4, ST3GAL2, SUGT1, SUSD2, SYT3, TAX1BP1, TIGD3, TIMM21, TMCC1, TRIB2, TRIM56, TUBA4A, TUBE1, TXNDC11, TYMS, UBE2D4, URM1, USO1, USP31, VRK1, WDR11, WNT11, XDH, XIAP, ZKSCAN1, ZNF219

Column: 1476-4598-12-70-S6.xlsx-c2_all_v3_1_symbols_7ARACNE_FAe-Unnamed_550
Genes (106): ABCF2, ACYP1, AFG2B, AHSA1, AKAP11, AKIRIN1, ANGPTL2, APMAP, ARCN1, ARHGAP1, ATP5PB, ATP6V0D1, B4GALT7, BASP1, BMERB1, BUD23, CACNB4, CALD1, CBFA2T2, CFAP20, CIB4, CIMAP3, CLCN3, CLIC1, COL3A1, EFNB1, EIF1AX, EIF2A, EIF3H, ENOSF1, EPB41, ERF, ERO1A, EVI5, FABP1, FN3KRP, FNDC4, GAB1, GARRE1, GFRA3, GNS, GRHPR, H2AC8, HIRA, HLA-A, ISCU, ITGA11, KAT2B, KIRREL2, LEPROTL1, LGMN, LOXL4, MED8, MMACHC, MRAP, MT1A, NAMPT, NBEAL2, NR2C2AP, OLFML2B, OTUD1, P2RY6, PA2G4, PBX3, PDCD11, PIGU, PIN4, PLPPR1, PLTP, PNN, PRICKLE1, PRXL2A, PSG5, PSMA1, PSMD12, PTF1A, PTPRC, RAB2B, RAMP3, RNF32, RPL27A, RPS19BP1, RPS2, S100A13, SEPHS1, SLC27A4, SLC34A1, SLF1, SNRPA1, STEAP4, SYT8, TAF9, TAOK1, TBCK, THNSL2, TSR2, UBE2E1, UBE2S, UBE2W, UFD1, USP19, UTP3, VPS13C, ZMYM6, ZNF611, ZNF808

Column: 1476-4598-12-70-S6.xlsx-c2_all_v3_1_symbols_7ARACNE_FAe-Unnamed_551
Genes (105): ACD, ACTR1A, AGO3, ATP6AP1, CABYR, CAMSAP3, CCDC14, CCN2, CCND1, CELF6, CENPF, CENPI, CENPU, CEP170, CHMP2B, CIRBP, CNKSR3, COL7A1, CUL9, CXCL1, CYP4B1, DAZAP1, DNAJC12, DNASE1, DNM3, EEF2, EIF2AK3, ENY2, EREG, ERG28, EVL, FABP5, FNDC3B, FOXC2, FRMD4A, FSD1, GATM, GEMIN2, GFAP, GGA2, GKAP1, GNG2, GOLT1B, GPR19, GPR39, H2AC25, HDGF, HOXB6, ICOS, IFT80, IL6R, KRTAP19-2, LAMA2, LARP4, LOX, MAD2L1, MCM10, MED8, MFNG, MMP14, MRPL58, MRPS7, MX1, MYC, NBEAL2, NET1, NEU3, NMRK1, OR2B3, OSBPL2, P2RY11, PAFAH1B1, PCBP4, PHTF1, PIGB, PITX1, PLS3, PRSS2, PTGS2, PTP4A2, RABGGTB, RERE, RNF123, RNF20, SEPSECS, SETD7, SGCB, SINHCAF, SLC5A6, SLC6A5, SLC7A8, SOS2, SPG7, SSH1, TEX261, TJP2, TMEM25, TMEM68, TUBB4A, TYMP, UCHL1, VAT1, VLDLR, WDCP, ZFAND2A

Column: 1476-4598-12-70-S6.xlsx-c2_all_v3_1_symbols_7ARACNE_FAe-Unnamed_552
Genes (103): AFTPH, AGPAT1, AHR, ANKRD28, AP3M2, ARHGEF17, ATP6V0E2, B3GNT7, BHLHE41, BRCA1, BTNL9, CACNB2, CASP3, CCDC160, CCT8, CENPQ, CHML, CMAS, CPZ, CTNND1, CXCL10, CYP2J2, CYP39A1, CYP4B1, DCXR, DHX30, DIS3, DKC1, DNTTIP2, EEF1AKMT3, EID3, ELF5, EMP1, EPHA4, EPS8, EVI2A, FUT8, G3BP1, GALK2, GCH1, GCLM, GSN, HIPK2, HUWE1, IL6, INSYN1, ITGB7, KCNH3, KLF1, KRAS, LGALS9, LGR5, LRCH3, MACROD1, MAFG, MAPK1, MASP1, MPND, MPP3, MRM2, MRPL48, MYBPH, NBR1, NCOA4, NIPBL, NUCLEOLIN, OR2J3, OR8U8, OSMR, OXA1L, PAM, PCGF2, PDLIM5, PIN1, PLPPR4, POLR1D, PRCP, PSMC3IP, PTGES, PURA, RAP1GAP2, RFC3, RIOK3, RPL23A, SCP2, SEPHS1, SERTAD2, SFPQ, SNN, SRGN, SRSF3, STK3, STPG1, SULT1A1, SUPT16H, TGFBRAP1, TOMM70, TRIM28, UQCRB, VRK2, WNT1, YIPF5, ZNF385D

Column: 1476-4598-12-70-S6.xlsx-c2_all_v3_1_symbols_7ARACNE_FAe-Unnamed_553
Genes (103): ABCF2, ADH1A, AFP, B2M, B4GALT6, BLCAP, BNIP5, C1D, CACNA2D1, CCDC18, CEACAM5, CEP250, CEP350, CEP41, CHMP4A, COL11A2, CRMP1, CTNS, CUBN, CXorf65, CYFIP2, DCTN3, DDX19A, DUS4L, DYNC2I2, EEF1AKMT2, EEF1E1, EGFR, ETFB, FAH, FAM162A, FITM2, FKBP1A, FTSJ1, GNL1, GOLGA6A, GOLGB1, H2AC20, HEATR1, HLA-DRB4, HLA-G, HOXA9, HTT, HYAL2, INPP5D, INPP5K, INPPL1, LY6D, MAN1A2, MAPK1IP1L, MFAP3, MSL2, NAA38, NABP1, NDUFA7, NDUFV1, NELL1, NFU1, NKX1-2, NKX2-2, NUMA1, OR14J1, OR8U9, OR9G9, OTX2, PDIA6, PDLIM7, PELI3, PHF13, PITPNB, PLAU, PPP2R5C, PRDM10, PSMC3IP, PTGFR, RAPGEF4, RAPH1, RB1CC1, RUSC1, SALL3, SEC62, SETBP1, SLC11A2, SLC1A2, SLC7A1, SLIT3, SMARCC1, SMIM19, SMPD1, SNX10, SP2, SPIN1, SRP14, STAP1, TFEC, TINAGL1, TMEM65, TOP1, TOX, TSPAN5, UBC, UQCRC2, WT1

Column: 1476-4598-12-70-S6.xlsx-c2_all_v3_1_symbols_7ARACNE_FAe-Unnamed_554
Genes (104): ABAT, ADGRG6, AGPAT1, ALAD, ANXA7, ANXA9, AP4S1, APLF, AVPR1A, B3GALT4, BAG1, BSG, BSPRY, BTF3, C1QBP, C6orf118, CHAC1, CHEK1, CLMN, CRELD1, DNMT1, EID1, EPS15, ESD, FLG, FOXQ1, GADD45B, GCNT1, GLCCI1, GNB3, GPRC5B, GRPEL2, HIVEP2, HK3, HNRNPUL2, HR, HS3ST6, IER3, IGF1, IPO9, ITGB5, KRTAP1-5, LGR5, LIN9, LINGO1, LMNB1, LNPEP, MARK3, MDP1, MECOM, MEPCE, MRPL19, MRPL40, NAA35, NCKIPSD, NOC3L, NUDT16L1, NXN, OLA1, OR10C1, OR9G9, PCDH8, PCSK9, PEF1, PITPNB, PNO1, PPP3CC, PSMA1, PSMC5, PSMG1, RAB6B, RNF182, ROBO1, RRS1, RTEL1, S100A6, SELENBP1, SEMA5A, SH3BGRL3, SMAD1, SMURF1, SNRK, SOD2, SRPX2, SSBP3, SSH1, ST3GAL1, SYPL2, TEX261, TLE1, TM6SF1, TMEM140, TMEM176A, TSPAN9, TUBG1, TUFM, UBE3B, UCHL5, UFC1, USP13, VPS26B, WDR3, ZBTB4, ZNF736

Column: 1476-4598-12-70-S6.xlsx-c2_all_v3_1_symbols_7ARACNE_FAe-Unnamed_555
Genes (104): ACSL1, ACTL6A, AIRIM, APCS, APOL3, ARHGAP39, ARHGEF4, ARL2, ARMC10, AURKAIP1, BABAM2, C18orf54, CASP7, CBX3, CFAP410, CKS1B, CLK1, CRIP1, CRYAB, CTU2, CUTA, CXCL9, DDOST, DENR, DMXL2, DPPA4, ELK1, EMCN, FAM163A, FFAR4, FGF8, FNDC3B, FZD7, GHR, HES2, HSPA8, HSPH1, ICAM3, ICAM4, IFIT2, IL15RA, JADE1, KCNJ1, LATS2, LRP8, MAP2K6, MED24, MGAT2, MKI67, MOSPD1, MRPS23, MYO9B, NDUFB7, NDUFS4, NIFK, OGT, OR2A2, PELI2, PFKFB2, PGAP4, PGPEP1L, PIBF1, PLEKHG5, PMP22, POLR3A, POM121, PON3, PPP1R3C, PRIM2, PSMA2, PSME3IP1, PTGES, QKI, RBBP7, RHOBTB2, RING1, RIOK3, RNASEH2A, RNF149, SAMD9, SELENBP1, SGMS2, SH3BGRL3, SIDT2, SKA1, SKIL, SLC12A5, SLC16A9, SNX30, SULT1A1, TBC1D2B, TBL1X, TGM1, TIMM23B, TMEM70, TNFSF9, TOM1L1, TRAF4, TRIB3, TYSND1, WDR47, ZFAND1, ZNF367, ZNF644

Column: 1476-4598-12-70-S6.xlsx-c2_all_v3_1_symbols_7ARACNE_FAe-Unnamed_556
Genes (101): AEBP1, APP, ARFGEF2, ARHGEF3, ARID4A, BID, C19orf67, CD44, CERS3, CHAF1B, CIAPIN1, CIDEB, CISD1, CTNNAL1, CXCL5, DDX39B, DENND4B, DNA2, DNAJC1, DONSON, EGR3, ELMOD2, ENO2, FANCI, FCGR2B, FHDC1, FOXC1, GLIPR1, GPR137B, HGS, HMGB2, IER3, KCNMA1, KCNMB1, KRT15, KRT86, LAMTOR1, LHPP, LRRC42, MACF1, MAK16, MAP3K7CL, MEAK7, MEF2C, MMP10, MMP2, MOB3B, MSR1, MTNR1A, NASP, NME1, NPNT, NSD1, NUDT15, NUP58, OR51E2, OTP, PDE1A, PDPN, PITPNB, PLCB1, PLEKHB1, POLDIP2, PPOX, PPP1CA, PPP2R5D, PSMA3, PTPRE, PTPRM, RAB12, RASA3, RBMX2, RCN2, RIMS2, RNASEH2B, RNF11, SAXO6, SCD, SCN1B, SECISBP2L, SERHL2, SF3B5, SLAIN1, SLC34A1, SLC49A4, SLITRK3, SNRNP48, SNRPF, SNX21, SPATA18, STX3, TASOR, THSD1, TMEM168, TRAF2, TRAK1, TSC2, UTP14C, WDR46, ZFP30, ZNF264

Column: 1476-4598-12-70-S6.xlsx-c2_all_v3_1_symbols_7ARACNE_FAe-Unnamed_557
Genes (102): ADAM20, ADCY9, AIDA, ARHGAP27, ATP6V1C2, BLZF1, BNC1, C6orf62, CA4, CCNE2, CD19, CDC7, CDKN2B, CEBPB, CLK1, CMPK1, COMMD5, COPA, COX17, CS, CXorf58, CYB5A, DCTN6, DFFB, DYNLT3, ECH1, EIF2S2, F11R, FBP1, FRMD4B, FRMD5, FSCN1, GABPB2, GNA13, GRHL1, GRN, GSN, HBQ1, HDAC1, HEBP1, HLA-DQA1, HOXA5, HPCAL1, IFT122, INPP5J, LAMC2, LETMD1, MAP3K9, MARVELD1, MTNR1B, NFKBIA, NHSL1, NKX6-3, NOC4L, NPY, NR5A1, NSG1, OLA1, OSR1, PCYT1A, PDAP1, PLIN5, POLR1E, PPARGC1B, PSMA4, RAB10, RAD1, RB1CC1, RBBP4, RGS10, RGS8, RNF150, RPL15, RPL26, RYR1, SCCPDH, SELENOI, SEMA3C, SGMS1, SLC22A2, STAC, TARBP1, TAX1BP1, TBL1X, TCIRG1, THRAP3, TLCD4, TMEM154, TMEM50B, TMEM63B, TMX1, TNRC6B, TXNIP, UBE2W, VAMP3, VWA3B, VWA5A, XPC, XRCC5, ZBED1, ZDHHC11, ZSWIM6

Column: 1476-4598-12-70-S6.xlsx-c2_all_v3_1_symbols_7ARACNE_FAe-Unnamed_558
Genes (105): ABCF2, ACYP2, ALOX15, ALOX15B, ARHGDIB, ARHGEF16, ARRB1, ATAT1, ATF1, BCL2L1, BRD8, BTG3, CASQ2, CDKN1A, CENPF, COPS5, CRIP1, CSF2, CTSB, CYLD, DCAF8, DDX3X, DHFR2, DMGDH, DNAJB2, DNAJC2, DTNA, EID2, EMC10, EMP1, EN2, ERO1A, ESF1, EYA2, FBXL16, FBXO31, GEM, GPAT4, GPD2, GPR137, GRB2, GRN, HDGFL2, HOXD11, HPF1, IDS, IFT43, INTS3, ITGB3BP, JARID2, KIF1B, KLK10, KYAT3, LARP4B, LRRN1, METAP1, MIS18BP1, MMP10, MYDGF, NMB, NRIP1, ORC4, PAICS, PDE11A, PFDN4, PHTF2, PMM1, PPIF, PPP3CA, PRICKLE1, PRKAB2, PRMT2, PRR5L, PSMA5, PSRC1, PWP1, RAD21, RFFL, RO60, S100A10, SAMD8, SCD, SCG5, SKP2, SLC16A7, SLC25A21, SLC25A3, SLCO4A1, SPIDR, SRPK1, SRSF9, SWAP70, TCN1, TEX261, THRSP, TNNI2, TRAF6, TRIM34, TTF2, TUBA1A, TUBB, VPS26C, YAE1, ZC3H6, ZDHHC12

Column: 1476-4598-12-70-S6.xlsx-c2_all_v3_1_symbols_7ARACNE_FAe-Unnamed_559
Genes (100): ABHD2, ARL6IP5, ASTN1, ATXN7L1, BCAT1, BORCS6, C22orf23, CAB39L, CASP9, CCNE2, CD47, CDK7, CEP15, CEP57, CFAP65, CLBA1, CNTN4, CTHRC1, DCDC2C, DCSTAMP, DPYSL3, EIF5B, ERGIC1, GABARAPL2, GAD2, GAL, GALE, GOT1, GPR50, GTF2A2, HBZ, HMGA1, KLHL28, KPNB1, LIMK1, LMNB2, LPCAT2, MAFB, MAP2K6, MBLAC2, MEPE, MMP12, MPZL1, MYADM, MYL9, NDST1, NDUFB1, NMBR, NUP35, OSTC, PCOLCE, PEX19, PHB1, PMAIP1, POLR3F, PPIG, PRC1, PRKAR2B, PSMA6, PTGER2, RAB38, RAP2A, RBM39, RDH10, RGCC, ROCK1, RPE, RPS21, SAV1, SCARB2, SCNN1A, SEL1L, SEPHS2, SIPA1L2, SIVA1, SLC18A3, SP140L, STK3, SYNE2, TBK1, TCF3, TFCP2, TOMM34, TOP1, TPSD1, TPST1, TSPAN32, TTC8, UBA2, UBA5, UQCRHL, WBP4, WDR72, WTAP, XAB2, ZFAND6, ZMAT3, ZMPSTE24, ZNF22, ZNF638

Column: 1476-4598-12-70-S6.xlsx-c2_all_v3_1_symbols_7ARACNE_FAe-Unnamed_560
Genes (102): AASDHPPT, ACVR2A, ADAMTS15, ADIPOR1, AHCY, AKTIP, APOO, ARF5, ATP6V1C1, BAZ2A, C11orf52, CADM1, CAPS2, CARD10, CBLN1, CBX4, CCL20, CDO1, CKAP2, CLDN12, CNRIP1, CRAMP1, CTU1, DDX27, DLD, DNAAF2, DPY30, EGR3, ERP29, EVI5L, FASN, FOXC1, FOXH1, FTSJ1, GARIN2, GMPPB, GTF2H2, H2AC18, HADHA, IFT52, KCNJ14, KDF1, KIAA1217, KIF14, KIZ, KLHL13, LARP6, LBP, LTBP2, LY9, MAB21L1, MARCHF2, MCM3, ME3, MEGF6, MICAL2, MRPL37, MRPS9, NAIP, NFATC3, NIBAN1, NOL9, NPY, NSUN4, NUDT13, P2RY2, PAX3, PDE4C, PIGO, PPAT, PPME1, PPP2R5E, PRKACB, PRKCE, PRPS2, PRRG4, PSMA7, PTRH2, PXDN, RALBP1, RIOK3, RPS19BP1, RXFP3, SCMH1, SH3BGRL2, SNCA, SNRPB, SON, SPRING1, SPTAN1, SRR, TAF5L, TCF4, TNFRSF21, TPGS2, TYW1, USP10, USP47, ZBTB12, ZNF365, ZNF503, ZSCAN5A
